Paper: PMC6214629
Source: Rummagene, which extracts columns of genes from supplementary tables. Genes are given as human symbols even where the study used another organism, and not in the table's order.

Column: v1.xml-Table_1-Gene_name
Genes (7): TANGO2, SLC25A1, SNAP29, SCARF2, CDC45, GP1BB, PRODH
